Paper: PMC6213211
Source: Rummagene, which extracts columns of genes from supplementary tables. Genes are given as human symbols even where the study used another organism, and not in the table's order.

Column: ijms-19-02891.nxml--Gene
Caption: pathway of RONS-induced DNA damage during inflammation that occurs during H. pylori infection [37] (**Table 1**)  Interplay between H. pylori and relevant DNA repair gene productsBEROGG1NEIL1APE1POLBXRCC1NERXPGXPFXPANHEJDNA-PKKu70/80DNA ligase IVXRCC4HRNBS1Rad51RPA1Mre11
Genes (9): OGG1, ERCC5, ERCC4, XRCC1, POLB, XRCC4, NEIL1, APEX1, XPA
